Paper: PMC8451157
Gene lists read by software from the paper's tables and supplementary files (Rummagene). Names were converted to human gene symbols, whatever the organism studied; row order is not kept.

Column: 13148_2021_1161_MOESM2_ESM.xlsx-Table_S3_VP_DMRs-Unnamed_3
Caption: We measured epigenome-wide DNA methylation in placentas obtained at delivery from 7**2**  Additional file 2. Tables: Table S1. Population characteristics; Table S2. Candidate restored DMCs and association with outcomes; Table S3. VP-DMRs; Table S4. PN-DMRs; Table S5. Lookup analysis; Table S6. CPDB Pathway; Table S7. CPDB GO terms; Table S8. IPA Top regulators; Table S9. eQTMs
Genes (73): TMEM174 PRKCA QTGAL DMTN APOH ZNF85 LRRC4 EML1 ESR2 ABCF2 MYT1L OBSL1 SLC34A1 IVD PCSK6 MOG RAPGEFL1 IL18RAP GIMAP6 ACAN HSPA1L ZNF214 HEPHL1 NRL RASGRF1 PNLIPRP1 GFM1 SNTG2 TP73 PAX6 IRF7 SOX11 TSPEAR CAVIN3 P2RY6 LARP4B DIP2C SMAD3 NRARP KCNMA1 ZNF718 RABGEF1 SMARCD3 NAV1 HS3ST3A1 GPR35 LFNG CYTH1 F11 CDH8 GHR PIK3CG PLIN1 AVPR1A GNAL XXYLT1 RFPL4B MNX1 COL21A1 BAHCC1 MAGI2 FGD5 TCL1A CAPG PM20D1 NBPF8 PSMG2 SHISA3 UBTD1 ANKDD1B OR2V2 RNF39 FANCA

Column: 13148_2021_1161_MOESM2_ESM.xlsx-Table_S4_PN_DMRs-Unnamed_3
Genes (1030): LTBP2 HSPB7 LFNG LCN9 TG RIBC2 DNAH17 METRNL SPEG ARHGEF10L RASSF5 PCED1B TXNRD2 TAP1 PRL MAST1 PALM3 ADORA2B SUN5 TLX1 CAMK2D LIMK2 IFT22 AZU1 LMNB2 CREG2 KIF26A SHISA9 KCNT2 SH3BP2 ADGRG1 RARA BAHCC1 NLRC5 CARD11 SGMS1 FUT8 PARP4 SLC35C1 SLC12A7 FOXL2 BPIFB2 PRPF8 SLC6A1 ABLIM3 RBM33 NCS1 ZNF517 SLC25A22 INSYN2A MSX2 SLC12A9 MCOLN3 MCC FGFR3 PPP1R14A KIAA0930 PEX5L TRAPPC11 SARDH CACNA1H CAMK1 SPACA1 RNF216 IL18RAP DSPP RGS3 CD14 SLC67A1 MCM5 CDK18 RPL23A PITX1 RTN4RL1 COL26A1 LRRC14B BCAR3 AQP7 ANAPC11 SHOX2 UBAC1 GAL3ST1 ANO3 SPATA22 MYO9B ECHDC1 CMKLR2 CARD10 ADCY7 PCDH1 BPIFB3 LCN15 EGFR NOSTRIN SNRPB2 NGEF PGLYRP4 CXCL14 SBF2 PDX1 C10orf90 CLIP2 DOCK6 SRSF5 BATF AK7 SCN4A MAGI2 NPY GRID1 FAM89A CCN4 MAML1 ESR2 UBE2J1 CBX5 TGFBR1 PYGB PKP3 COL11A2 TCF7L1 DTWD2 PPFIA4 NTM SLC6A11 MAPK15 CAMTA1 PLEKHG3 NPM2 KRTAP5-9 GNAS OR6S1 OR6B2 C4BPB ARMC9 SEC14L3 TPGS1 CYP1B1 BCL2L10 PERM1 CRTC1 KRT78 RBM20 CDH8 JAG2 NR2F2 RUFY4 DAB2IP HK3 ITPRID1 DLGAP1 TREH FAM163A EIF3H SHCBP1 MGAM2 DRAM1 SLC34A3 WEE1 FERD3L NSG2 MELTF PPP1R18 SLC25A25 EDEM2 ITGB1 SLC6A18 PIWIL2 CFAP61 APOA2 EXOC3L4 LZTFL1 WDR86 PGC PABPC4L TMEM38B DDIT3 MAPKAP1 APOBEC3A KIF7 TSPAN9 PHLDB1 PPP2R2B KRT9 DCTN4 CNTN5 GDA PER2 MROH5 TAP2 NKX2-6 SCHIP1 CHSY1 PFN3 SCN11A TICAM2 SPAG4 NEMF NYAP1 MORF4L1 PTPN3 CCND1 CCDC30 MFRP BPIFA1 ENTPD4 AGPAT2 NXN PLXNA1 KCNQ1 SPATC1 TNS3 DMBT1 CEP250 AIF1L ATP8B3 SPINK13 GJA3 RNH1 APC B4GALNT3 GOSR2 MMP19 SEPTIN9 SMCO4 TFR2 RAI14 NKAIN2 SRCIN1 NRTN CAMK2B FARP1 ANKK1 GJB6 NPDC1 GGT6 GABRB1 LYZL4 ZNF274 RNASE12 DHX35 ZNF251 SYT12 FUT3 ZNF629 DNAH6 NKAIN1 OR2L13 CSF3 PACSIN2 BAIAP3 TNS1 PRSS21 RBPJL BTNL9 LELP1 CBARP LDLRAD2 HTR6 ADCYAP1R1 SEPTIN8 TP73 PVALB IL9 PRR5-ARHGAP8 IL36G IL11RA SLC16A3 MCTP2 ACOX3 KRT8 CLEC2L SGK1 ADCYAP1 CTXN3 SULF2 RHOBTB3 USP40 RPL3 AJAP1 SLC20A2 HDAC4 CBLN1 DLEU7 FAM107B CRHR2 ZBTB38 TMEM52 CHAT PTMS ASB10 A3GALT2 LY6G5C ADCY9 OTX1 CIITA KDM4C FNBP1L FAM53B PCDHGA8 SLC10A1 SOHLH2 SPCS3 CYP1A2 SQLE RPTOR FRMD3 TPTE2 HSD17B8 BPIFA3 FUCA1 PSMG2 CLDN6 CDC123 PTGIS SECTM1 LTBP4 RETSAT MORN5 RASGRP4 SV2A KREMEN1 POM121L12 PAX6 FAM76B CCDC73 PLAGL2 EGLN3 SPRED2 HERPUD2 DIP2C RPS15 GNAZ ADAMTS17 PI16 CASKIN1 CETP TYR CTNNA2 SLC39A13 UBE2H PCSK6 LOXL4 ADGRD2 ALDH7A1 ZMYND8 STK40 DNMBP JMJD1C MBNL1 LAMC3 CACNA1B SLC2A5 TACR2 CNTN4 CCKAR MYADML2 KRTAP2-3 PAG1 SULT2B1 LVRN MYH9 DGKZ IRS2 FBN3 KCNK10 FCAMR S100A13 ADM2 SCARB1 ADAMTSL3 XKR5 MMP28 PTPRCAP KLF4 BLCAP KNSTRN MTUS1 LARP4B ST6GALNAC6 GADL1 ZNF664-RFLNA THPO HSPA2 OXGR1 SLC26A9 PRPF18 BDP1 SPOCD1 TM4SF4 SBK2 KDELR1 DCSTAMP ALPK2 CXCL13 SLC13A3 QKI ATP10A GRAMD2B KIF26B DPEP1 SOX1 HHEX SIM1 PLPP7 ZNF462 GAS2L2 CFLAR SEC14L1 APTX MOV10 APOBEC3G ARPC1A RNF224 ARID5B MARK2 SLC6A20 ZBTB4 ASB5 CLNK TPBGL VSTM2L SYNE2 TBX15 IGFN1 MYO10 FAR1 TNS2 FXYD3 PDLIM1 NRP2 ZNF703 APOA5 SHISA3 AOPEP FBXO36 MMP14 PHOX2A MYLK3 DENND2D ANKRD55 DOK3 ELMO1 CAMK2A SYN2 AGA CHRM1 KIF12 TCAF1 ARHGAP23 DGKA GPNMB GJB2 SH3BP4 PTPN7 SCAND1 HOXB9 CNFN HSD17B4 JAKMIP3 REDIC1 C2orf80 LCN10 ZNHIT2 TRDN GALR3 PLIN5 RYBP MORN1 CHRNB4 CD6 FUT6 ETS1 SPECC1L ZNF502 SYT4 PSMB2 ESRRB MGAM RPS12 DMTN PTP4A3 ZC3H13 CACNA1I CRIM1 TMEM174 RDH12 DHCR7 POTEA CXXC5 CCL16 ABCF2 SPRR2D TNXB POU6F2 CRX CCR3 IER5L MSANTD3 CRYL1 RGS14 BPIFB1 KCNJ10 TPRG1 BEND7 MXRA8 EPB41L1 ACTR3B SLC39A3 ZBTB22 CTBP2 PAPPA CCSER1 RFPL2 AGAP1 CNOT8 PPP1R3G FOXP4 GJC1 MAP1A TASOR SIX5 SEZ6 JHY ZNF608 RXRA HELZ2 ELAC2 SOX30 LRRN4 TTLL11 DUSP4 AMPD3 DHCR24 CLEC9A ACER1 CTCFL CMTM1 CLDN11 ME3 PTPRN2 LRFN2 CMIP B3GNT6 SMOC1 DLEC1 VRTN PRODH PTPRS SLC24A4 CRB2 ITCH OSBP2 PWP1 ENPP7 SPP2 HSP90AA1 C2orf78 TAFA3 COQ2 TIMP2 TK2 MMD BORCS6 SGCA ENTPD1 DAB2 ADPRHL1 C5orf22 WFDC13 GPR35 TENT5C RASIP1 C19orf25 TRIO NAALADL2 CHST11 EIF3G PAQR6 TEX19 PRSS50 MAB21L4 PUM2 CDHR2 ZNF648 SPINK7 FIGNL2 VAT1L PNPLA2 RYR1 RASL10B TBPL2 PTGS1 SYNGR1 KRABD3 UBIAD1 TBX3 GPR20 DYTN B3GALT2 KRT3 GRAMD4 SP3 TOR4A INF2 HAPLN3 EXD3 SPACA7 C3orf62 ING1 PAPOLA PUSL1 SMIM19 FUT5 QTGAL GSG1L CXCR1 HIVEP3 ZBTB46 TNP1 ADORA3 BEGAIN VWA1 SOCS7 MAP3K11 RAPGEF4 KIF4B SMIM24 DAGLA G6PC1 GLI3 TMEM121 SERPINA3 CNIH3 ASS1 TRIM29 NEURL1 SULT2A1 SHANK2 SPMIP6 CIBAR2 C5orf63 OTX2 GFRA2 CREB5 LGALSL CACNB1 RPUSD1 CXCL12 PLEKHF2 SACK1E CBX8 ZNF536 BCO2 SHH GARIN5B ZIC5 LMTK1 SUSD4 CAMSAP1 LYPD3 TLX2 IGDCC4 BAAT DAD1 RIPOR1 ZNF718 PYCARD DUSP14 ACVRL1 PIGR PLVAP SBK3 SCN10A GRK6 ROR2 NCCRP1 SLC5A5 SLC51A ITGBL1 KIF1A SLIT2 FNDC5 CLDN5 S100A16 PLD3 ARHGAP40 SLC6A2 HAMP MYH3 PDGFB HNRNPD MBL2 CCND2 PDE6B TLL1 NPLOC4 ABAT PRKCA TRPV3 CHRNA2 TINAGL1 UBE2V1 FGF17 LRP1 RBMS3 CARHSP1 NOTCH4 CHST4 TBC1D8 GPR61 GRIK4 PLA2G2E DNAH12 RAX2 NRARP EFCAB5 DDX60L CDH4 ZNF555 ANKFN1 GNA12 NCKAP5 FXYD4 SLC47A2 OSR1 IRX4 DGLUCY PDZD2 PRKCE SNX29 TFEB PRR15 RNF150 STAT5A ITGAX DUSP10 COL7A1 FNDC3A DACT3 CD109 CSTL1 SLC25A46 SRGAP3 HRAS PREX1 PRKAG2 POU2AF2 FBXO28 CFAP77 INPP5J UNC13A FOXO3 RNF122 DLG5 NSUN3 NDUFS6 MYH7 NFATC2 HS1BP3 HHLA1 GJA5 XPR1 ARAP3 CD163 BRDT USP47 DCLK2 SH2D3C ABLIM2 EML4 PIK3CD IGLL5 PRDM9 GRM6 NPEPL1 WDR97 TBX4 EPHB2 CYREN MSLN CYRIB ACSL1 OC90 TMEM40 CYP7A1 SHANK1 POLI ADA2 UBASH3B RHOF SNED1 PRSS55 SETD1B WDR49 ZZEF1 PSD2 BTBD7 VIT ACSL3 PLOD2 STON2 C1QC SLC38A10 MDGA1 GNA15 ACTN2 CERS1 SLC9A8 KLF2 PLXND1 FOXC1 TTC12 ANKRD11 WBP1L IQCF1 HAND1 AGTPBP1 EGFL7 ASPNAT NCR2 AJUBA MYT1L ADAMTS2 JPT2 IL33R FBRSL1 DAAM1 SPATA13 TMEM79 CACNG8 COXFA4L3 EFNA2 NTRK2 ZACN CD28 RDH16 CACNA2D3 MAFK ABCA2 ANKRD65 MECOM SIL1 EDN2 GLI2 MRGPRF PID1 COL23A1 TEX29 FEV SCN5A PRR35 PRDM8 CCNJL TMC3 TBC1D21 SRSF1 NCOR2 LTB4R2 GPR132 IFFO1 CCSER2 ZNF689 SLC45A2 UBE2I PISD FN3KRP AEBP1 ADAMTSL2 ERCC3 PRRC2B WNT2 ARSI C16orf96 CCER1 CACNA1G ZFP41 MMP10 TBC1D5 UROC1 PHACTR3 SIPA1 AHNAK IL36RN UTP6 SLC34A1 GPC1 DPM2 IL17D INSIG2 DIPK1B CYP2W1 SUN2 STK24 DPP3 ARHGEF19 LAMA3 RAMP3 ALK ZNF12 YPEL1 PEBP4 ZP2 FTO MEIOB C1QL3 CBY2 GCNT1 FRMD1 IL19 MAFB MAP4 KNCN CPLX1 ARPP21 QSOX2 WDR11 PRSS41 KLF6 TRIM17 CPN1 ARHGAP27 CD7 ERICH6B ITIH4 FAM178B TBATA CHST13 PSTPIP1 LAMA2 AGXT RAPGEF5 LHX3 ANKRD33 IFT140 SLC13A5 SIGLEC11 NTNG2 PTGIR PRR5 SLMAP EML1 PAPLN TAF1D CCDC27 WDR17 ANKRD10 DGKI YWHAZ AMZ1 ELF3 LCN8 EGF ARHGEF39 PCBD1 PLA2G3 RUSC1 TRABD2B VAMP5 ATP11A HPCA ZNF154 MSI2 CPXM2 OR51E2 RGS12 NEURL1B EBF1 PPCDC LHX2 APOB TMEM190 SH2D2A TP53INP1 EMP2 AKR1C4 DNAJB6 INSIG1 CLK3 ELL2 CUX1 SPRR4 DYNC2H1 NOC4L UCN3 KIF6 P4HA3 TRPM6 DLGAP4 CCL1 PPARG PRKCH ARHGAP18 CETN3 SPOCK3 CSDC2 MGAT4C MEGF6 PLCH2 FAM217B RSPH6A ZNF213 CST11 HK1 XRCC4 H2AC1 LMF1 TBX10 MRI1 ADIG TACC1 SPRTN TDRD12 LARGE1 LRRK1 APOH ZFP36L2 CCDC97 GPSM1 TMEM65 UBE2L6 UNC5A SYT1 WNT9A ZNF729 NR4A3 ARL14EPL SMARCD3 LSP1 PALM2AKAP2

Column: 13148_2021_1161_MOESM2_ESM.xlsx-Table_S8_IPA_Top_regulators-Table_S8_Top_upstream_regulators_from_IPA_analysis_of_candiate_restored_DMCs
Genes (569): WNT3A AVP RAE1 SNAI1 PTGS2 TP73 GDF2 DPP10 IL6 SLC22A5 ZMPSTE24 PTH PDX1 ID2 SMO APP RARA GRIA2 FFAR3 WNT5A PTP4A2 APLP2 MDM4 GDF5 HOXA11 MKX CDX2 SRSF5 CNOT3 NKX2-5 FGFR4 PCM1 WNT7B NRCAM DVL2 SPDEF IGF1 EGFR SOX9 MYOC ATXN1 PTBP1 PKD1 SMARCA4 EZH2 ITGB1 PAX5 LDB1 ZBED6 GTF2H4 AGT CREBBP ABCC9 RBPJ NRL MMP2 PDCL BDNF GLI1 RNF2 NTRK2 KLF6 GNAQ INHBB EBF1 WT1 CCN5 INHBA HNRNPA1 TSHZ3 EIF3E FBXL16 PRDM5 EOMES TLX3 DAG1 H2AX HNF1B PARG EPAS1 EWSR1 IL1B PRMT7 FDX2 BHLHE40 DNMT3B LMNA ERG PINK1 SRF JUN ITK CAMK2G LIF MAFB TWIST1 ATN1 TIMP3 WNT3 PRDX4 PRKAA1 PITX2 EMX2 TEAD2 EGR1 ATF1 EP300 CACNA2D1 EGF SIX5 KLF3 BHLHA15 APLNR IL15 GATA4 COLQ ADCYAP1 EED GRM3 KAT2A SPHK2 ZDHHC22 CPEB4 MYCN PRKCG SP3 HIF1A PLSCR1 DSCAML1 KCNIP1 TBX5 SMAD4 AR TOB1 SETD2 HSPA9 ELP1 ZDHHC15 KCND3 FZD7 CX3CR1 COL18A1 OMA1 MSTN TARBP2 COP1 CD24 INSR LMO2 FOS UBR2 CTCFL EDNRB TEAD3 DPPA3 NGF EPHB4 EAF2 CLOCK NPSR1 SPRY2 GRIN3A ERBB2 DSCAM EXOSC3 GLI3 RYBP NMNAT1 REL RPS6 FBXO2 SOX11 CCN3 DIO3 ULK4 GBX2 TCF7L1 AHR TEAD1 NKX2-1 SNCA IHH APC CTNNB1 PDK4 SUZ12 NEDD9 FOXO4 MRTFB MECOM PPARGC1A E2F3 CDK2AP1 GJB6 CDKN1A TAF4 KAT7 PCGF2 WNT9B SEPTIN9 PARP1 PDZK1IP1 ATP7A TWIST2 MYL2 DKK1 STEAP3 SMURF2 BPTF OGT NSUN6 CMA1 RCE1 NUP62 KLF2 SMYD1 SPINT1 FLT1 BMP7 OTX2 IL10RA NOSTRIN GMNN MYH9 TGFB1 ARHGDIG MAP2K1 TFAP2C GREM1 NCOA6 AIP CNOT6 NKX3-1 ROR1 VCAN FEV P2RY14 MCRS1 PAK2 MXD1 CDKN1B CNTF ETS1 GAST CNR1 AGRN IL4 MAX KDM1A PCDH11Y SMARCD3 NEUROG3 ACKR1 KDM3B PPP4R3B NEUROG1 GNB2 NOG FOXC1 SP1 IGF2BP2 GLIS3 MEOX1 CTSG NEUROD1 ETV4 SRC NRG1 PBRM1 PTF1A HLX CDH11 HES1 BMP2 CRHR1 ISL1 OSM FOXO3 SOX3 S100A6 MTA1 TRRAP IGFBP2 MAPT GNA14 PELP1 FANCC MNX1 TET1 MED13 FGF8 SMAD3 CYP11B2 SHH SGCB NFKBIA IL2 SOD1 MEF2C NOTCH1 TCF7L2 HCFC1 PPP4R3A GNB1 GATA6 PRDM8 HRAS SIX3 TNFRSF8 CEBPB SMARCA1 CXCL12 NR4A1 FN1 FDXR METTL14 WWOX ESR1 PAX3 NRXN1 PHOX2B SIRT1 CBX8 TP53 MYOD1 MYH10 ZNF384 GRHL2 RHO CALCA HDAC2 PDGFC MBOAT7 GSK3B PRRX1 TNF VSX2 KRIT1 HAND1 EDAR ICMT NUPR1 CCND1 EGR2 NR1H2 ATF4 ZDHHC21 RUVBL1 PSEN1 PTP4A1 PSMB5 SPP1 MTPN SMARCA5 GATA1 CYP19A1 HNF4A GLDN TEAD4 NDRG1 GNB3 FMR1 ZDHHC20 HAO1 FKBP8 USP8 LRP5 MEIS1 ZNF217 PSMB11 HOXA13 RET HIC1 FNDC5 PBX3 TBR1 MED1 MSI1 HTR4 AHNAK PCYT1A MMP12 TENM1 HIPK2 SYK DDB2 GNL3 FZD8 BMAL1 POU5F1 SIN3B RRM2 ERBB4 HAS1 MESP1 CPE TP63 IRS1 LAMA2 PCSK2 LEF1 HDAC4 RSPO1 RGS4 QKI DNMT3A F2 SOX7 ADAM10 BCOR PAX9 SHOX TSC2 ZDHHC17 OGA FGF2 RAF1 SENP2 H2BC17 CSNK2A1 KCNJ5 KDM5B PIM2 TERT SYNPO CASR GDF11 UTP3 FAS BMP4 SBDS YY1 EDN1 HDAC1 HMGA2 SOX2 DTNBP1 IGF2 BMPR1A RXFP2 LRP4 TNFSF11 ACSL4 MAPK8IP3 TYMS HNRNPA2B1 TET2 PLAC8 FOXA2 JAG1 MYOCD MACROH2A1 HEY2 TRAF2 TBX1 PPP3R1 GATA3 CDC25B KLF4 BRD2 MEIS2 ID3 MITF SOX1 HMGXB4 DMP1 KAT5 UTRN SIAH1 KRAS STK40 HSPG2 CDK4 NCR2 TGFB2 ALX3 POU4F2 FGF7 NFYB WAPL ANXA7 RUNX3 ACP1 ERBB3 ALDH1A2 HES6 APBB1 MBD3 REST HAVCR1 TSPYL5 VEGFA VCP RGS19 NR3C1 PRKAA2 PTTG1 BICC1 PDLIM2 CRHR2 CLEC1B POU4F1 SMYD3 GH2 CD38 SOX10 HOXC6 GRK5 G0S2 FGFR1 HOXD3 ASCL1 CX3CL1 EXOC3L1 RPL11 DRD2 SEMA3F MSC ULK1 ETV1 ELF4 GPS1 STAT4 PSEN2 AHCY HOXD10 HEXIM1 ADRA2B ZDHHC11 NAMPT HEY1 ESR2 CPT1B POMC CCNH INHA IL5 RAP1A EGR3 RASSF1 TAL1 SOD2 DKK4 BRD1 XPO5 MECP2 KDM3A RPL5 IKZF1 STK11 GHR CHI3L1 HGF H1-6 ZKSCAN3 HTT CREB1 FOXA1 CXCR4 MESP2 MATK BMI1 RS1 GSTO1 HMGA1 DMD HHEX CNP TRIM28

Column: 13148_2021_1161_MOESM2_ESM.xlsx-Table_S9_FDR_significant_eQTMs-Unnamed_1
Genes (171): GABBR1 DIPK1A HSPB1 TMPRSS4 WFDC3 NUDT19 MOG DGKA CHST8 RNF151 SLC7A1 ABCC4 LMTK3 LIMD2 OCLN SYTL1 AOX1 PEDS1-UBE2V1 CEP68 TAL1 PVALB CYP4Z1 PLXND1 COL1A1 SLC24A4 ZNF214 LOXL2 SLC46A2 CCDC32 SACK1C HMOX1 RAB3GAP2 PPP1R36 M1AP ATP11A BLCAP WBP1L TH PPIL4 LRRC4 PPFIA4 CCDC97 NLRP14 ADAMTSL2 KLK4 SIGLEC16 BPIFB1 NHERF2 MACF1 HNF4A PIK3CG RBM43 LYN ITGA5 RORC USP21 RAB44 TBC1D21 CHRNA10 VAMP8 COXFA4L2 RASAL1 EGFL7 FOXN4 ENTPD4 POMGNT1 MRGPRE IVD PDE4C MMP19 NKD2 CDH8 RNF39 PPP1R13L ADAM7 SEZ6 DLGAP4 PKD2L2 MAL2 THEM6 CELF5 CLNK FAM111B TMEM41A CCSER2 NSF TDRD12 SLC17A9 SPPL3 MRI1 TMC2 KNSTRN MMP25 CDHR2 TP73 MGLL ARHGAP45 PLEC UBASH3A TMEM121 PALM2AKAP2 RBFOX3 NSD1 EID2 ZFP28 SLC12A9 DIP2C PKM SNX25 KLK12 LMOD1 STK38 GCNT7 OBSL1 PNKD TNFRSF19 RSPH9 SELENOK GDF5 LINC02210-CRHR1 GH2 PGC MTRF1 COL21A1 AIPL1 NTN3 SCAI IRF7 EHMT2 DHCR7 HSPB6 MSRA ADGRA2 KLK9 F12 RYR1 NME4 ACOT7 ATP2B2 CD3D GALC TAFA3 PTPRCAP FBN1 ALDH3B2 PUSL1 ZSCAN26 OR7A17 FLYWCH2 GNAS LAMA4 IFT27 NDUFA9 KLKB1 FXYD3 TOMM7 SSBP3 NXF1 SAP30BP PHLDB1 SLURP1 NT5DC1 ZSCAN31 NDUFS2 WDFY4 EPHB2 HOXC4 PCK2 TCL1A LIFR PLA2G5

Column: 13148_2021_1161_MOESM2_ESM.xlsx-Table_S9_FDR_significant_eQTMs-Unnamed_2
Genes (241): CDHR2 TDRD12 ACOT7 UBASH3A ADORA1 FXYD3 RORC HOXC5 ADAMTS4 AOX1 ALPG ERI1 RSPH9 PVALB CYP1A2 AKAP3 MACF1 NT5DC1 COXFA4L2 CHST8 AIPL1 TOMM7 FBN1 DGKA MAFK STK38 BPIFB1 TBC1D21 GH2 LYN MAL KLK12 TDO2 PPIL4 WDFY4 ASTN2 TEX19 AQP7 CEP68 ZKSCAN7 PLA2G5 SHISAL1 NRL HNF4A EGFL7 SAP30BP NXF1 PHLDB1 ADGRD2 TH CLNK RRP1 NSF ZSCAN26 CRHR1 TBX18 FLVCR1 VAMP8 SPSB1 GABBR1 SELENOK MMP25 COL5A2 SLC17A9 ADGRA2 SLC39A3 ALDH3B2 PDE4C QDPR SLURP1 PNKD MSRA MISP ARHGAP45 TBX21 TWIST1 GNLY MTRF1 MAL2 ADAM7 TMEM121 RNF39 DBN1 SPPL3 LIMD2 ENTPD4 COL21A1 CXCR5 TMEM174 ZNF214 FTH1 AKR1C4 PLXND1 CCDC97 IRF7 PPP1R13L MRGPRE ATP2B2 RAB3GAP2 TAL1 POMGNT1 ECRG4 COPRS GALC FOXN4 AP1M1 SCAI CHRNA10 USP21 SACK1C RAB44 SLC7A1 CCDC32 MCM5 NHERF2 TNFRSF19 ZBTB8A PCK2 CDH8 SYT6 KLK4 F12 KLKB1 OBSL1 PPP1R35 SYTL1 PEDS1-UBE2V1 RNF223 ING2 LMOD1 G2E3 NTN3 TMEM41A OSBPL5 ACP7 FAM209B RBM43 EHMT2 S100A3 LIFR RBFOX3 THEM6 EPHB2 WBP1L CSNK1D NNMT PALM2AKAP2 PLEC SND1 SLC24A4 FLYWCH2 CCSER2 PGC SLFN12 ASXL3 PUSL1 SYT8 CYP4Z1 PIK3CG GADD45G PKD2L2 TCL1A GLRX5 GNAS NKD2 MRI1 SSBP3 ATOX1 LAMA4 TP73 TMC2 OR7A17 SNX25 CD3D EPHA2 NSD1 LOXL2 PKM METRN EID2 LRRC4 ZSCAN31 ZFP28 RNF151 IFT27 SEZ6 ELF3 WEE2 RAB3IP DIPK1A DIP2C NLRP14 RYR1 NUDT19 CELF5 ATP11A PPP1R36 SLC12A9 PTPRCAP TMPRSS4 IVD DHCR7 CHMP7 LMTK3 ABCC4 RASAL1 ENAH DCTPP1 WFDC3 M1AP IP6K3 FAM111B MGLL COL1A1 PPFIA4 OCLN HSPB1 MMP19 GDF5 NME4 SIGLEC16 LETM1 KLK9 HMOX1 DLGAP4 CDC42EP1 KNSTRN HSPB6 PYROXD2 BIN1 BLCAP OPRL1 ITGA5 SLC46A2 TAFA3 ADAMTSL2 CIMIP1 PLEKHF1 CYP1B1 MOG SCART1

Column: 13148_2021_1161_MOESM2_ESM.xlsx-Table_S9_FDR_significant_eQTMs-Unnamed_7
Genes (278): ALDH3B2 TGFB1 PDZK1IP1 NFIC ADAM28 TBX18 TFAP2C HMGXB4 RTL6 CYP4X1 MTRF1 MICALL2 PKD1 ZC3H12D ZNF57 ITGA7 GABBR1 NMI RER1 SUPT4H1 PLEKHG5 C6orf89 FBRS UQCC1 ZNF214 MARVELD2 NUP98 DNTTIP1 LMF1 VAMP8 ABCC4 OPLAH GPAA1 CYP2E1 LRRC4 CYP1B1 PRR7 RBM42 RAB3IP HOXC8 UFC1 HFE PYM1 TPRA1 RXRA LGALS1 FAF2 TOM1 BIN1 OSER1 ENTPD4 LOXL4 RGS14 AAMP PDPK1 CDK2 TCEA2 E4F1 EPHB2 MRGBP FADS1 GLRX5 ZSCAN23 INSYN1 CHST14 WBP1L MRPL37 UBXN1 MOGS PIK3CG CDH8 LBHD1 BSG TMEM68 GFER PHLDB1 COPZ1 MAL2 SPARC PRELID3B PGC ECRG4 ESRRA SOX18 GUCY1A1 SECISBP2 NUDT16 LSP1 LAMA4 RAB1A MRPL27 AOX1 C1QC NFE2 DGKA CD81 CHMP5 VWA1 HSPB1 COL21A1 PLA2G2F POP7 AGPAT2 GPR153 GAPVD1 PUF60 HNRNPA0 PLXND1 PAQR4 ARRDC2 TTC32 DHCR7 LIFR ZSCAN9 TRAPPC11 MMP24OS ATP6V1B2 CD3G CSTB MAP4K1 TMPRSS3 LAP3 GCHFR KCTD15 TLR4 TDRD12 CD3E ACTR8 CDKN1A SNTA1 TMEM273 RNF39 IVD FOXD1 NUDT19 CYP1A1 TBC1D24 NELFE RAB5B SYNC DIDO1 MSRA EPHA2 OLFML3 VASP CCSER2 VRK3 ZNF215 DOK3 ZNF518B TBC1D10C FXYD6 LBR AURKAIP1 IFT122 IGF2 ARCN1 C1QA ADGRA2 ESRP1 IFT27 RASAL1 GALC DIP2C GID8 ACADS BAD FXYD3 CNN2 CPTP SENP2 TSPAN17 ZFP57 GPR84 CD7 MYL9 SLC2A6 ARL8A TNFRSF19 RABIF ZNF343 POLH DIPK1A HACL2 C1QB SUZ12 NNMT LMOD1 MRI1 SLC7A1 MAL FTSJ3 FAM111B FBXO27 EID2 IP6K3 SIGLEC7 GH1 ZNF445 VSTM4 DNAJC14 LRRC47 SPPL3 NUBP2 ST3GAL6 TBKBP1 GPBAR1 USP39 TBL3 PCK2 TUBB2B ZFP36 DLGAP4 LURAP1 SEZ6 EXOSC4 PLEKHF1 IRAK2 LRRC37A2 TMEM179B RORC ATP11A COLEC10 PLCB2 DIO3 DEDD ZFP28 MAP3K6 FBN1 CANT1 SMIM5 VAMP5 C2orf68 SIGLEC9 SLC24A4 IRF7 OSBPL5 MRPL20 PPFIA4 NSD2 KCNJ14 OBSL1 THEM6 CEBPB NRBP2 CYP4V2 CYC1 MEPCE NHERF2 SRC ZBTB25 TMEM222 COL3A1 S100A3 TSPYL1 NAB2 ASXL3 PSMB7 ITGA5 SLC17A9 FADS3 XYLT2 SECTM1 PGBD1 OSBPL7 METRN AKAP3 FAM234A MED31 AP1M1 SLC12A7 GRAMD2A ERI1 COL5A2 NKD2 ZBTB16 PDLIM3 TNFRSF14

Column: 13148_2021_1161_MOESM2_ESM.xlsx-Table_S9_FDR_significant_eQTMs-Unnamed_8
Genes (278): AURKAIP1 UQCC1 NUP98 ADAM28 SLC17A9 AAMP ADGRA2 AP1M1 LURAP1 NUBP2 NSD2 VSTM4 NELFE ESRRA VAMP5 SOX18 DIPK1A CYP2E1 FXYD6 TUBB2B DIP2C DHCR7 LBR FAM234A ERI1 CSTB ZSCAN9 PPFIA4 ZC3H12D SRC ECRG4 S100A3 CHMP5 NNMT LRRC47 INSYN1 RXRA TLR4 PRELID3B HNRNPA0 WBP1L PGBD1 CCSER2 ACTR8 TGFB1 CD81 PYM1 MRPL27 TMEM179B FBXO27 HSPB1 PCK2 SYNC NKD2 HOXC8 PAQR4 PUF60 CEBPB FBRS MSRA BSG ACADS RASAL1 RORC SPPL3 LRRC37A2 ZNF215 ARRDC2 IRF7 ZFP36 RAB1A TOM1 TPRA1 XYLT2 VRK3 CDKN1A GID8 MAL PLXND1 SECISBP2 ZBTB25 SMIM5 CYP1B1 LBHD1 MOGS FADS1 PSMB7 SUPT4H1 CANT1 C1QC CD7 NUDT16 ITGA5 LMF1 UBXN1 SUZ12 ZNF214 CNN2 PLEKHF1 KCNJ14 TBL3 OLFML3 TTC32 LRRC4 ZSCAN23 MEPCE POP7 BAD PIK3CG TBC1D10C NUDT19 THEM6 PDPK1 LGALS1 COL3A1 SLC12A7 C1QB TBC1D24 MTRF1 GABBR1 ZBTB16 OBSL1 METRN AKAP3 ABCC4 TMEM273 LIFR CHST14 DNTTIP1 MAL2 ZFP28 NFIC CPTP FOXD1 SIGLEC7 PKD1 TBKBP1 DNAJC14 LOXL4 SIGLEC9 RBM42 RNF39 FADS3 PRR7 CYP4V2 SNTA1 RAB5B NAB2 LMOD1 POLH SECTM1 IRAK2 RTL6 TBX18 DIDO1 MED31 TMEM68 ZNF445 SLC2A6 ZNF57 EID2 COPZ1 DLGAP4 TCEA2 EXOSC4 COL5A2 COL21A1 DOK3 MRPL37 MRGBP NRBP2 HACL2 IFT27 RAB3IP RER1 MICALL2 TFAP2C MAP3K6 OSBPL5 ALDH3B2 CYP1A1 PLA2G2F CDK2 E4F1 OPLAH ZNF343 SEZ6 ST3GAL6 NMI CD3G C1QA MRI1 PALS2 VAMP8 CD3E UFC1 SLC24A4 PDLIM3 ZNF518B GLRX5 GPR84 DGKA CYP4X1 IP6K3 GH1 FBN1 GAPVD1 TMPRSS3 SPARC TMEM222 GRAMD2A TNFRSF19 ASXL3 FXYD3 IGF2 NFE2 ENTPD4 VWA1 USP39 PLCB2 IFT122 ATP11A PDZK1IP1 TSPAN17 LAMA4 ARL8A GUCY1A1 RGS14 BIN1 MRPL20 SENP2 DIO3 DEDD EPHB2 GPBAR1 FAF2 COLEC10 ARCN1 GPR153 C6orf89 CYC1 ZFP57 TRAPPC11 CDH8 PHLDB1 MAP4K1 MARVELD2 LSP1 GFER NHERF2 PLEKHG5 EPHA2 FAM111B AOX1 GPAA1 ESRP1 IVD RABIF HMGXB4 GCHFR LAP3 OSBPL7 FTSJ3 TNFRSF14 SLC7A1 VASP KCTD15 ATP6V1B2 PGC TDRD12 TSPYL1 MMP24OS GALC OSER1 C2orf68 MYL9 AGPAT2 ITGA7

Column: 13148_2021_Article_1161.nxml--Nearest_gene
Caption: flanking (± 250 kb) mRNA residuals. Out of 10,010 candidate CpGs tested, we identified 4**3**  Vitamin C versus Placebo DMCs located within DMRs and associated with expression levels of mRNARNA-seq GeneNameZNF215LINC00667COL21A1ZFP57AL161785.1RNF39PIK3CGLRRC4IRF7IVDDIP2COBSL1PCK2TMEM105LINC00526ZNF85MIR320AGLRX5
Genes (13): SEMA6D LRP1 PPP1R3G SRC SLC9A8 CYP1A2 MARK2 BDP1 STK40 CCDC97 CD28 WBP1L PRDM2

Column: 13148_2021_Article_1161.nxml--Nearest_genes
Genes (14): APOH DIP2C QTGAL PRKCA SLC34A1 EML1 ABCF2 NRARP SHISA3 PSMG2 SMARCD3 IL18RAP ESR2 PAX6

Column: 13148_2021_Article_1161.nxml--eQTM
Genes (18): DIP2C NRL IVD LRRC4 RNF39 PIK3CG IRF7 ZNF214 TCL1A OBSL1 PCK2 SND1 MOG NLRP14 DMTN COL21A1 BAHCC1 ZNF85

Column: 13148_2021_Article_1161.nxml--Unnamed_5; 13148_2021_Article_1161.nxml--Unnamed_6
Genes (13): PIK3CG IVD GLRX5 RNF39 DIP2C OBSL1 IRF7 ZNF85 LRRC4 PCK2 ZNF215 COL21A1 ZFP57
